Paper: PMC5357488
Source: Rummagene, which extracts columns of genes from supplementary tables. Genes are given as human symbols even where the study used another organism, and not in the table's order.

Column: 10689_2016_Article_9934.nxml--Gene
Caption: pathogenic class 5 and 8 likely pathogenic class 4 variants were found (Tables 1, **2**)  Classification of missense variants with a MAF < 1 % among 91 index patientsAPCAXIN2BMPR1ACDH1CHEK2CTNNB1METMLH1MLH3MSH3MSH2MSH6MUTYHPMS1STK11
Genes (15): APC, AXIN2, BMPR1A, CDH1, CHEK2, CTNNB1, MET, MLH1, MLH3, MSH2, MSH3, MSH6, MUTYH, PMS1, STK11
